Paper: PMC7483646
Gene lists read by software from the paper's tables and supplementary files (Rummagene). Names were converted to human gene symbols, whatever the organism studied; row order is not kept.

Column: 41598_2020_71527_MOESM2_ESM.xlsx-interactome-INTERACTOR
Caption: coding region of ULK1 for each of the cancer studies deposited in TCGA (Table **S2**)  Supplementary file 2
Genes (29): AMBRA1, ATG13, ATG16L1, ATG9A, BECN1, BIRC2, CDC37, EXOC2, FEZ1, GABARAP, GABARAPL1, IRGM, MAP1LC3A, MBP, MINK1, MLST8, OCLN, PCM1, PDPK1, PRKAA1, PRKAA2, PRKAB1, PRKAG1, RAB1A, RALB, SDCBP, SQSTM1, TBC1D14, UBA52
